Paper: PMC10202555
Source: Rummagene, which extracts columns of genes from supplementary tables. Genes are given as human symbols even where the study used another organism, and not in the table's order.

Column: fcad152.nxml--Gene
Caption: as well as various prediction and conservation scores for all, found C4–C5 variants in **Tables 1**  Overview of pathogenic variants in ALS genes A–N (definitive ALS gene, strong and moderate evidence)ARHGEF28CHMP2BERBB4FIG4FUSGLE1NEK1
Genes (7): FUS, CHMP2B, NEK1, ERBB4, ARHGEF28, GLE1, FIG4
